Paper: PMC10239491
Source: Rummagene, which extracts columns of genes from supplementary tables. Genes are given as human symbols even where the study used another organism, and not in the table's order.

Column: 41698_2023_408_MOESM1_ESM.pdf-1-Unnamed_2
Caption: ref. 6 (which calls chromosome-level CNAs using the cutoff of |log2 copy ratio| > 0.**1**)  Supplementary information
Genes (7): BAP1 FAT1 KEAP1 KMT2D PTPRT RB1 TP53
